Paper: PMC12134602
Source: Rummagene, which extracts columns of genes from supplementary tables. Genes are given as human symbols even where the study used another organism, and not in the table's order.

Column: mmc2.xlsx-Table_S1-Unnamed_1
Genes (94): A1BG A2M AFM AGT AHSG ALB AMBP APCS APOA1 APOA2 APOA4 APOB APOC1 APOC2 APOC3 APOD APOE APOH APOL1 APOM ATRN AZGP1 C1QB C1R C1S C2 C3 C4A C4B C4BPA C4BPB C5 C6 C7 C8A C8G C9 CD5L CFB CFH CFI CLU CP CRP F12 F13B F2 FGA FGB FGG FN1 GC GSN HBA1 HBB HBD HP HPR HPX HRG IGK IGLL1 ITIH1 ITIH2 ITIH3 ITIH4 JCHAIN KLKB1 KNG1 LPA LRG1 LUM ORM1 ORM2 PF4 PGLYRP2 PLG PON1 PROS1 RBP4 SAA1 SAA2 SAA4 SERPINA1 SERPINA3 SERPINC1 SERPIND1 SERPINF1 SERPINF2 SERPING1 TF TTR VTN VWF

Column: mmc2.xlsx-Table_S2-Unnamed_1
Genes (81): ACTB AHSG ALB APOA1 APOA2 APOA4 APOB APOC1 APOC2 APOC3 APOC4 APOD APOE APOF APOL1 APOM B2M C1QA C1QB C1QC C1R C1S C3 C4B C4BPA C4BPB CASP14 CD5L CFH CFHR4 CLU COLEC11 DCD DEFA3 DSG1 F2 FCGBP FCN2 FGA FGB FGG FN1 GAPDH GC GPLD1 H2BC13 H4C1 HBA1 HBB HP HPR HPX HRG HRNR HSPB1 ITIH4 JCHAIN KNG1 KPRP LCAT LGALS3BP LPA LYZ MASP1 MASP2 ORM1 ORM2 PF4 PIP PLTP PON1 PROS1 S100A8 SAA1 SAA2 SAA4 SERPINA1 SERPINC1 TF TTR VTN
